Paper: PMC6341142
Gene lists read by software from the paper's tables and supplementary files (Rummagene). Names were converted to human gene symbols, whatever the organism studied; row order is not kept.

Column: FSN3-7-35.nxml--ID_number; FSN3-7-35-s001.docx-0-ID_number
Caption: Table **1**  Basic demographics of caregivers and children interviewed at baseline and/or end lineC1C2C3C4C5C6C7C8C9C10C11Female (b)C12C13C14C15C16C17
Genes (10): C12orf57, C2, C3, C4A, C5, C6, C7, C9, PLAC8, SUPT20H
